Paper: PMC13510311
Source: Rummagene, which extracts columns of genes from supplementary tables. Genes are given as human symbols even where the study used another organism, and not in the table's order.

Column: v1.xml-Table_1-Target
Genes (5): AKT1, JUN, MYC, STAT3, TP53
